Source: Rummagene, which extracts columns of genes from supplementary tables. Genes are given as human symbols even where the study used another organism, and not in the table's order.

Genes (6): TCEAL1, MMP9, HPRT1, MMP2, PAX8, SLC5A5
Column: JTR2014-218763.nxml--Gene
Caption: calculated using the 2−ΔΔCt method normalized to HPRT levels. Primers sequences are indicated in **Table 1**  Primer sequences for quantitative RT-PCRHPRTNISTTF-1p21OCT-4hTERTPAX-8c-MYCMMP-2MMP-9

Paper: PMC4052487
